Source: Rummagene, which extracts columns of genes from supplementary tables. Genes are given as human symbols even where the study used another organism, and not in the table's order.

Genes (12): SPP1 RUNX2 ALPL TGFBR2 SPARC CSF1 IGF1R DLX5 TGFB2 BGLAP NOG SP7
Column: 2379546.f1.docx-0-Supplementary_Table_1_List_of_Taqman_assay_ID_for_the_Osteo_qPCR_gene_panel_primers_1
Caption: Supplementary Table 1: list of TaqMan assay ID for the Osteo qPCR gene panel primers  Click here for additional data file

Genes (1259): DGCR6L TUBGCP6 ATP1B3 PGAM1 COL4A2 PTPRK CGREF1 LAMA4 BMPR1A XIAP NFKBIE NACC1 LYN ATP1B1 COL6A2 EMD NAGA USP54 EMC9 FAM219B CFL2 PTH1R TMEM97 NBPF14 PFDN6 TTPAL CRYAB MAVS HADHA MEF2A CARD6 MTERF4 RFTN1 GBP3 WTAP STAC2 GPC6 TAP2 RPA4 PSMD3 HPS1 SGF29 MSRA ACADM CCDC97 SNTA1 PPP2R5B SPART ZNF385D SHC1 TCF3 KLB BNIP2 SLCO3A1 SLC66A3 MT-CO1 LRRC41 AK4 POLRMT ARHGAP1 ANXA2 NKD2 PPP1R12C DKK3 TLE2 CFAP74 CILP PHGDH ACCS MAN2A1 KRT19 MOB2 GALE MTF1 SH3GLB2 TNFSF9 FAM3A EID2 MCL1 DUSP4 MAP1A PLD2 FXYD5 ADH1A SLX9 PEX11A ANKRD36 CHST15 ELL FBXL5 ATP11C CCDC71 MAST2 IKZF2 TAF1L SPAG4 RPL26 DSTN CDK11B PDE3B PRDM1 SGCB FAM107A ZNF438 SOD3 GABARAPL2 CSTF2T FOXP4 SH2B1 SEMA3G MTURN GTF2A1 POFUT2 EIF4B PAFAH1B1 SULT6B1 SETD5 TMCO6 PGPEP1 CLN5 TJP1 PTMS CYB5A CHMP4B AGO1 PLAAT4 PLXNB2 DHFR MMP19 ADRM1 C1orf198 RETREG2 CXCL6 PKM ITGB4 CHKB TECR PPP1R15B NFKB1 NID1 PPP2R1B MT1G IPO8 ANKRD35 RETREG1 FMO2 NOC2L SLC9A7 SCAND1 SOS1 VASP SF3A1 SELENOW HSPA5 MGAT3 AGRN IFT81 PNPLA3 LHFPL6 CHRDL1 ACY1 ORAI3 FABP4 NINJ1 AQP7 HAGHL GBP2 CST11 CAD GALNT2 P4HA2 ACSS2 IER3 IGFBP3 PSMD13 MMAA CCN2 S1PR3 TRIM34 NLRC3 R3HDM1 ADRA2A CIRBP PLAUR ANXA6 H3-3B CEP162 MRAP YJEFN3 ELMO2 ATP6V1C1 LPL INF2 WBP11 HDGFL3 PPP1CA PFKP SPSB4 DHRS3 HLA-DMA VPS35L FNDC10 PAQR5 IFT88 WLS TICRR PDIA5 RPL10 MESP1 SLC39A11 GYG2 CHST8 RAPGEF2 HLA-DPB1 FAM43A ADIRF COL12A1 DEDD2 WDR54 EIF1B KAZALD1 RHBDL1 PCBD1 SMARCA4 MLLT6 MFAP5 FRMD6 MT-ND2 PPP1CB ILF3 TPCN1 AIG1 LONP1 SH3BGRL3 RIPOR2 EN2 RABL6 ZC3HAV1 PYGL MRPL17 PKD1 SUGP1 BOK EFEMP1 CDKN2C SYNPO KITLG SETBP1 LRRC14 ADAMTSL5 GRB2 P3H1 MBNL2 CIART TRIM37 TSC2 ALOX15B AAMP EIF2B4 HMG20B CHCHD10 FAXDC2 KLHDC4 PALMD CCNL2 DUSP15 GLI4 NUDT4 DIABLO WDR86 CABLES1 SOWAHD DDX49 ISG20 PSMG3 COX11 UBXN2B RNF208 NBPF3 SSPN SORT1 AQP3 TRMU TIMP1 ZNF581 ZC3H14 LHX3 RAB3A TSPAN15 NAA10 SLC39A8 EIF2B2 PHF6 TM7SF2 PSMB10 ITGB8 ITGB5 POLR2C DEAF1 TMEM222 SLC41A3 TMEM119 TMEM37 SLC50A1 FXR2 POLR3D ZCCHC2 TM4SF1 S100A16 INSIG1 PROK1 H3C11 ESRRA CTNNAL1 DGAT2 NKX2-5 FBXO17 CCN5 RARS2 INAFM1 GNAS SH2D3C PPAN TIMELESS BCKDHA SUPV3L1 GCC2 MTFP1 CPT1B TNFRSF14 LPCAT3 MAP2K6 CLDN11 PWWP2B PLIN1 PEX6 FGF10 NAB1 ZNF512B VASN CHD9 BLZF1 CAAP1 UNK LEMD3 TCAF2 PHLDA3 ZNF90 PDLIM3 CSAD PPIA MAP4 HEATR5B NFYC FAAP20 PCSK5 SUSD4 NARF ISM1 CNP OTUD6B BMI1 ERCC1 ARMCX2 WBP1 TSC22D1 EMILIN2 SFXN3 ITGA3 ISCA2 CSF1 PRKAG2 EIF4EBP1 SPTSSA RGS4 TENT2 CNPY2 MLXIPL SURF4 PRKD3 NMB COQ9 EFNA1 GFPT2 FKBP10 FAM222B ARHGEF25 SACS DUS2 LAMB3 CIDEC OASL FAAP100 CXCL12 MBD6 BBOX1 ACOX2 VEZF1 SIRT6 DNAJC6 COL5A1 CCDC92 KALRN GSTM2 COQ4 INSC CYP1B1 NR1H3 THRSP ADCK5 LAIR1 IP6K1 LOC389831 DLAT MRAP2 GABBR1 ZNF671 KIF20A PPIL4 CYB5R2 TANK TRPC4AP CD72 HOXA4 DOK3 WFS1 ADCY3 ADGRB2 PNPLA2 UGGT2 MIIP HM13 LAMP2 MCAM DZIP3 NUAK1 MTMR4 IPO13 NRCAM AREG CALM2 TNNT1 PCBP4 FABP3 UGP2 ELF1 PROM2 ADH1B RPS6KA3 PLAAT3 KCNIP3 ENPP1 NNAT SPATA7 FOXQ1 HSP90AA1 AGTR1 SV2A GPRASP2 HLA-DRA PPARG C1R GNG13 SLC35B4 DDX6 FOXP1 KDM5D NPY2R C5AR1 SAC3D1 PRKRA WDR83OS NUAK2 NMRAL1 ACAT2 IDH3B FAM86B2 PMPCA HLA-C SREBF2 ADAM19 PEX16 FASN ZNF292 BHLHE41 VCF1 USP9X PEX39 BID CISD2 ITGA7 THOC2 SF1 GZMM VKORC1L1 SACK1G SDHC SELENOP PITPNA CCNB1 PDGFRA EDEM3 MAP9 DEGS1 CRTC1 HILPDA PLEKHA2 EEF2KMT HPCAL1 CASKIN1 B4GALT7 MAP1LC3B PPP6R2 DPP9 ACADVL SSH2 WDR13 DHRS4L2 ALDOC AKR1A1 P4HA3 CACNA1G RPN2 CAMK1D DUSP6 ATP10A ADH5 METTL1 HMGCS1 TPSG1 PAQR3 DLST NET1 ACTR1A PDLIM5 RIPK1 GABRE MT-CO3 PHC2 OAS1 PRPS1 ALDOA IGFBP5 NR2F1 SYT12 PSMC3 RPUSD4 ING4 CHAC1 MRPL28 PTGR2 KDM5B PTPRF PREPL EEF1AKMT3 SP8 GYS1 DNAJC18 PMEL CYP2D6 FBN1 TRIM47 SPHK1 ALG6 ATP5MGL SYNGR4 PILRB SVEP1 RPS27A SMARCA2 SLC2A3 UBAP1L MIGA2 ACTA2 LYPD1 C1QB H1-10 GTF3C5 SMAD9 GON4L CCM2 CALD1 ARHGAP28 SH3D19 RAB20 PTOV1 GRB10 NKIRAS2 STAT2 S100P PRXL2A SAMD4B BCLAF1 ABHD17C UTF1 TMSB4X WDR74 EBP PPP1R2 MAPK13 CD248 POLR3H TNFAIP6 ZMAT5 CHKA RPL21 EFNB3 RBM3 PDE1B ADAMTS10 BNC2 CAV2 APBB2 ACBD4 RARRES2 GLDN ACTN4 C1orf21 ZFP36L2 MTX1 RINT1 MC1R RASGRP2 CCDC66 ID3 PRKACA SEL1L3 MCTP1 HIPK2 SAT1 PRXL2B ERG28 NSFL1C KANK1 DNAJA2 GALNT1 TMEM53 CDC42EP4 USB1 COLGALT1 DRG2 TNFAIP3 GARIN5A PSD ST18 HABP4 TGM2 ERLEC1 AZGP1 HLA-DRB1 BOP1 APOL1 SLC35A4 ZNF397 NTRK3 SLC25A11 HES6 LRRC2 SERPINE1 OLFML2B JPH2 MOB1A PDCL RDH5 MVD DDX55 MT-ND3 EVX1 LDB1 ANAPC15 RHOG SLC25A1 NCOR1 NIT1 SLC25A25 TMEM205 ZNF79 USP34 TBC1D31 ADPRM BTBD9 PFKFB3 SPRY4 RAPH1 PATJ NR4A2 MT-ATP6 ADH4 CORO1B PTGDS ADH1C STAG3 CLPB TRIM28 METTL25 IDNK CFB RGL3 PKDCC TIMP4 TUB CSDE1 KRABD5 MFSD6 PALM WDFY3 CLK1 SHISA4 PMAIP1 PRKCD HOXA10 DRAM1 AUP1 TBC1D1 IRAK2 GFRA1 ABCC6 TCEAL6 LEPR PRPSAP1 IKZF4 ZFPM1 SLC5A6 HERPUD1 VPS25 PPFIA4 H1-3 USE1 SPACA6 XIRP1 BRF1 RUVBL2 RPS12 ANG PRUNE2 SLC6A8 DDX24 CELSR3 REEP4 PC POR TMEM134 AMOTL2 MRTFB TBX3 CDO1 AOC3 C14orf180 ENAH SLC16A9 BTG2 SLC16A6 LMBR1L ULK3 CNTFR UVRAG NOP56 VPS37B TSPAN10 GPD1L CEBPA TNFAIP2 PCCB FBXO28 GBP1 KIFC2 PDE7B ZNF384 TNFRSF11B SMOX BACE1 SQOR RBP4 STK25 GTF2F1 MAPK3 WASHC2C PTX3 NEURL1B RCAN1 HOXC6 CNOT3 STING1 ABHD4 TMEM109 SMC1A CDC34 GABARAPL1 SLC38A5 EMCN TPP1 SAYSD1 ZNF486 IFT74 LTBR FKBP1A ARHGAP22 DPH3 SCARA5 SDCCAG8 LIPE THRA ECH1 UBE2M SFTPA2 DHCR7 KXD1 ENDOG DDX41 PRR5 PXMP2 LAPTM4A IL18R1 LRFN3 PTMA GPR179 SLC33A2 CNN2 CTDNEP1 ARHGEF10 GDF1 SCRN2 RNF213 LPAR1 HMGA2 VLDLR PTGER2 NTNG1 RELT CCM2L ICMT RBBP8 MAT2A PRDX2 HNMT CDK3 CHUK HSPB2 POSTN KIF7 ACSL1 LCAT SIRPA SGTA UTS2R MYO10 CC2D1A PQBP1 MGAT5B PPP1R16B AKR1C1 MFSD12 QPRT APBB3 PTGFR AGT FBRSL1 PSIP1 FHIP1B RNF141 SAA2 CAST IL17RC DGKA CDK5 AFAP1L1 TNFAIP8 SLC2A11 COL5A3 ORC2 SULT1A4 ISLR2 SLC25A4 FADS3 FAIM FABP5 MMP14 WDR77 CDC42EP5 BAP1 FGF7 FGFR1 CCDC91 KIAA0513 IRAG1 ZMYND8 VGF MYLK TMEM129 MED17 ENOX1 ENGASE NFKBIA ACADS NIM1K RAB28 PM20D1 HAS1 NPTXR TMEM54 GAS1 SNU13 MRE11 BORCS6 GTF3C1 NEDD9 HMGN2 TANGO2 CFH BFSP1 ADIPOQ ANKRD13B SORBS3 DYTN TROAP GGT1 NECTIN2 APBA1 CIC CDC42 CHI3L2 RFNG CDH22 H3-4 VPS13B ABO FCRL6 DVL3 FARSA ICA1 SNRPE REV3L EFCAB3 STX2 UBAP2L GPD1 DMBT1 PI4KB SLC38A10 CT47A11 ARFIP2 ADGRG1 GPBAR1 APBB1IP MRPS18B SMIM12 APCDD1 TPM4 LSS SPSB1 CNPPD1 KCNB1 VIT UCN2 RABEP2 HMOX1 CXCL13 TUBB2A TMEM260 SLC27A3 LSAMP GIN1 CXCL2 FYCO1 SH3KBP1 ARL4C ZEB1 SELENOT USP19 DGAT1 TUT1 PITX3 ADAMTS5 ATG4B PKD2L1 SNX13 G0S2 YLPM1 SLC35E1 THEMIS2 NQO1 MFF ADAM12 LRP1 LMTK1 MPZL1 EEF1A1 KRT7 SOD2 F8A2 GAA CXCL5 TMED10 ZBTB3 RAP1B CKAP4 LMO3 WDR20 GOLGA8A DNAJC30 ACACB PALLD SNED1 PROS1 MMP1 VGLL3 FAP ITGB3 WTIP CLMN SLC25A24 THOC5 ANPEP MATCAP1 PCK1 C5orf24 TWIST2 PLAC9 ADAMTS4 PCDH18 PIP RBAK-RBAKDN PPP1R1B SNX2 ATP5F1B GPC1 NADSYN1 PARVB MANF MYLIP SPSB2 DHRS13 ATF3 ZRANB1 GNA12 ARHGEF2 STIM1 MAP3K3 TPX2 PHYKPL SLC39A14 NAP1L1 FADS2 POLR1D SEZ6L2 ENG BPNT2 HSPH1 LIAT1 SYNE2 TAF3 ABTB3 IL17RE AIP DNAI4 MAPRE1 TTYH3 ACOT4 VPS18 CRLF1 EMC4 CLEC3B HACD1 TCFL5 OGFR ZNF335 NME4 MNMIP1 MUC1 LPIN1 LRFN4 TUBA4A TBC1D3G FAM91A1 EPDR1 MT-ND4 RCN2 SLC7A10 DEXI CA9 PGF CSNK2B RHEB NPC1 FFAR3 TREM1 SLC45A4 DBNL ARMCX3 MGP PRKAR2B PF4V1 KRTAP5-10 PHF23 SKIC3 STK32C GALR3 FHOD1 G6PD RECK SPEF2 LKAAEAR1 NKX1-2 LIMS2 CALY SCAP SPNS1 PLP2 A4GALT AK1 CD36 TF ENO2 ITGA10 ZFTRAF1 IL1RN SHMT1 CSNK1D DDIT4 HLA-B HSD17B2 MLPH MKNK2 CCL2 CEBPZOS DCTN3 PPP2R1A PHB2 RPL17 PFKL PEMT TMEM59L VPS37C ZNF497 NEK4 ANKRD11 TMEM254 CXCL1 HLA-DPA1 RAC3 DHPS GRINA VPS26A FOSL1 ELK1 CCDC146 DUT ADPRS ST3GAL4 GAMT IQCE LGI4 REEP5 GPT2 SLC39A7 AZI2 GYG1 AKAP8L FRZB IQGAP3 HRAS SLX1A SIPA1 FGGY CARD10 RELB LAMA2 GPS1 ELANE ANGPTL4 TAB2 SLC25A39 STK40 ACSF2 PPL STC2 GPAM GAPDH LBH TCAF1 FGR COBLL1 ANKZF1 FST TBX15 LZTS2 SUPT5H CTSO NAE1 MAPKAPK3 EVI5 OXA1L IL6 NEXN UAP1L1 BHLHE40 ADISSP LRP4 SBDS DENND5B RUNX1 TOMM20L ARHGAP6 ATP5F1D LCE1D QTGAL MINDY2 CFHR3 CNN1 COL4A1 PLIN2 F2RL2 FAM131C SYNC NIP7 PCDH9 ALPK2 C7 DAZAP2 ATP1A3 RALGPS2 ZNF875 RNF126 BPGM NDOR1 LGALS12 STBD1 ASS1 PHKG2 VMAC DNAJC7 WDR45 CAPG PDHX CDCP1 LRP2 TCP1 LIN7B NUDT8 PYCR2 TRARG1 RALBP1 GUK1 TCEAL5 USP53 EDNRA PLIN4 ELOVL1 EGFR GAB2 SDSL PITPNC1 SNRPD3 GK ADAMTS1 GFUS AKAP19 MBNL1 TRAF7
Column: 2379546.f2.xlsx-Sheet1-Unnamed_16
Caption: Supplementary Table 2: list of differentially expressed genes (2.0 FC, P corr < 0.05) in human mesenchymal stem cells (hMSCs) differentiated into adipocytes (day 7) in the presence of romidepsin compared to control hMSCs  Click here for additional data file

Genes (8): CEBPA CNTFR LPL PPARA ACACB PCK1 LIPE GTF3A
Column: SCI2018-2379546.nxml--Name
Caption: Life Sciences. The primers used for gene expression analysis and validation are listed in **Table 1**  List of SYBR green primers used in current studyAdipoQAP2CEBPAPPARγ2PCK1CNTFRLPLLIPEACACBβ-actin

Paper: PMC5872662
